Paper: PMC3461045
Gene lists read by software from the paper's tables and supplementary files (Rummagene). Names were converted to human gene symbols, whatever the organism studied; row order is not kept.

Column: pone.0044008.s008.docx-0-LOCUS
Caption: Variance explained by the GWAs hits under a liability threshold model. (DOCX)  Click here for additional data file
Genes (11): DENND1B, GSDMA, GSDMB, IL13, IL18R1, IL2RB, IL33, IL33R, ORMDL3, PDE4D, SMAD3
